Source: Rummagene, which extracts columns of genes from supplementary tables. Genes are given as human symbols even where the study used another organism, and not in the table's order.

Genes (12): ADAM30, ADAM9, ADAM10, ADAM12, ADAM28, ADAM21, ADAM17, ADAM8, ADAM19, ADAM33, ADAM20, ADAM15
Column: 41598_2017_Article_15800.nxml--Genes
Caption: selected from the Taqman Gene Expression Assays collection (Applied Biosystems, Foster City, CA) (Table **4**)  Genes and respective assay IDs for the predesigned TaqMan primer and probe setsADAM8ADAM9ADAM10ADAM12ADAM15ADAM17ADAM19ADAM20ADAM21ADAM28ADAM30ADAM33β-actin

Paper: PMC5686078
